Source: Rummagene, which extracts columns of genes from supplementary tables. Genes are given as human symbols even where the study used another organism, and not in the table's order.

Genes (14): KDR, EGF, IGF1, PDGFRB, IGF1R, ZHX2, PIK3CG, MET, MAP2K7, VEGFA, HGF, NGFR, NGF, PTEN
Column: EXCLI-25-174-s-001.pdf-0-Unnamed_0

Genes (23): RAC3, IGFBP7, TGFBI, TGFB1, TAB1, FGF20, PDGFRB, RAC1, FLT4, KDR, FGF19, FGF17, IGF2R, IGFBP6, FGF16, IGF1R, PDGFB, RASA1, FGF2, CSF3R, PDGFA, VEGFC, IGFBP4
Column: EXCLI-25-174-s-001.pdf-1-Unnamed_1

Genes (17): CSF3, PROK1, TGFB2, HGF, FGF18, PDGFRA, FGF8, KRAS, PDGFC, FGF5, FGF4, NGF, CSF2, FGF6, FGFR4, TGFBR2, FGFR2
Column: EXCLI-25-174-s-001.pdf-110-Protein

Paper: PMC12901957
